Gene lists read by software from the paper's tables and supplementary files (Rummagene). Names were converted to human gene symbols, whatever the organism studied; row order is not kept.

Genes (7): APOE, CPS1, CRP, GCKR, HNF1A, IL6R, LEPR
Column: v1.xml-Table_3-Nearest_Candidate_Gene_s

Paper: PMC2749513
